Paper: PMC3309496
Source: Rummagene, which extracts columns of genes from supplementary tables. Genes are given as human symbols even where the study used another organism, and not in the table's order.

Column: tp201162a.nxml--Gene
Caption: (MS, Crohn's disease and rheumatoid arthritis) showed little association with ASD in their profiles. **Table 3**  GVS comparison with ASD, AS, ATD and MSAGAP1PSORS1C1MICBVARS2C6orf10ATP6V1G2TRIM15LOC100294091HLA-CBAT1LOC100289233SLC12A3TEKT1PPFIA3SH2D3A
Genes (12): AGAP1 ATP6V1G2 HLA-C MICB PPFIA3 PSORS1C1 SH2D3A SLC12A3 TEKT1 TRIM15 TSBP1 VARS2
